Paper: PMC12143354
Source: Rummagene, which extracts columns of genes from supplementary tables. Genes are given as human symbols even where the study used another organism, and not in the table's order.

Column: sciadv.adu2695_sm.pdf-24-Unnamed_0
Genes (10): F2 F11 F12 ATP5PF F5 F8 F9 F3 F10 F7
